Paper: PMC7544918
Gene lists read by software from the paper's tables and supplementary files (Rummagene). Names were converted to human gene symbols, whatever the organism studied; row order is not kept.

Column: IARP_0_1817944.nxml--Symbol
Caption: SwissTargetPrediction database, including RELA, MMP2, TNF, IL6, CASP3, MYC, ICAM1, HPSE, IER3IP1, and CD44 (**Table 1**)  Potential targets of matrineRELAMMP2TNFIL6CASP3MYCICAM1HPSEIER3IP1CD44
Genes (10): CASP3, CD44, HPSE, ICAM1, IER3IP1, IL6, MMP2, MYC, RELA, TNF
